Paper: PMC7614746 (part 2 of 3)
Gene lists read by software from the paper's tables and supplementary files (Rummagene). Names were converted to human gene symbols, whatever the organism studied; row order is not kept.

Column: EMS177491-supplement-Supplementary_Table_1.xlsx-Pol2-SPACE_vs_global-SPACE-Unnamed_3
Genes (1970): AARS1, AASS, AATF, ABCF1, ABCF2, ABCF3, ABI2, ABRACL, ACACA, ACAT2, ACIN1, ACLY, ACO2, ACOT7, ACP1, ACTB, ACTBL2, ACTG1, ACTG2, ACTL6A, ACTL6B, ACTN1, ACTN4, ACTR1A, ACTR1B, ACYP1, ACYP2, ADAR, ADD1, ADD2, ADGRL2, ADNP, ADRM1, AEBP2, AFDN, AFF1, AFF4, AGO1, AGRN, AHCTF1, AHCY, AHCYL1, AHCYL2, AHDC1, AHNAK, AKAP12, AKAP17A, AKAP8, AKAP8L, AKR1A1, AKR1C1, AKR7A2, ALDH18A1, ALDOA, ALDOC, ALKBH5, ALPL, ALYREF, AMOT, ANK2, ANKHD1, ANKRD11, ANKRD17, ANKZF1, ANLN, ANP32A, ANP32B, ANP32E, ANXA1, ANXA2, ANXA5, ANXA6, AP3B1, AP3B2, AP3D1, AP3M1, AP3S2, APC, APEX1, API5, APLP2, APOE, APP, AQR, ARF3, ARF4, ARGLU1, ARHGAP8, ARHGDIA, ARHGEF10, ARHGEF2, ARID1A, ARID3A, ARID3B, ARID4A, ARID4B, ARIH1, ARK2N, ARL14EP, ARL3, ARL6IP4, ARL6IP5, ARPC2, ARPC3, ATAD2, ATAD2B, ATE1, ATF7IP, ATIC, ATP1A1, ATP1A2, ATP1A3, ATP1B1, ATP2A1, ATP2A2, ATP2B1, ATP5F1A, ATP5F1B, ATP6V0A1, ATRX, ATXN10, ATXN2, ATXN2L, BANF1, BASP1, BAX, BAZ1B, BAZ2A, BAZ2B, BCAM, BCAP31, BCAS2, BCCIP, BCLAF1, BCLAF3, BCR, BEND3, BIN1, BLM, BMS1, BOD1L1, BOLA2, BOP1, BPTF, BRCA1, BRD2, BRD3, BRD4, BRD7, BRD9, BRIX1, BRMS1, BRMS1L, BRPF1, BRWD1, BRWD3, BSG, BTBD9, BTF3, BTF3L4, BUB1, BUB3, BUD13, BUD23, BUD31, BYSL, BZW1, BZW2, C12orf43, C19orf33, C1orf198, C1orf35, C1orf52, C4A, CAAP1, CACTIN, CACYBP, CALD1, CALR, CALU, CAND1, CANX, CAP1, CAPRIN1, CAPZB, CARD10, CARHSP1, CASC3, CAST, CBLL1, CBR1, CBS, CBX1, CBX2, CBX3, CBX4, CBX5, CBX8, CCAR1, CCAR2, CCDC12, CCDC137, CCDC47, CCDC82, CCDC85A, CCNB1, CCNK, CCNL1, CCNL2, CCNT1, CCNT2, CCT2, CCT3, CCT4, CCT5, CCT6A, CCT7, CCT8, CD109, CD276, CD63, CD81, CDC40, CDC5L, CDC73, CDCA7L, CDH1, CDH3, CDK1, CDK11A, CDK11B, CDK12, CDK13, CDK5, CDK9, CDKN1B, CDKN2AIP, CDO1, CDV3, CEBPZ, CECR2, CELF1, CELF2, CENPB, CENPE, CENPF, CENPV, CEP131, CEP170, CFAP20, CFAP97, CFDP1, CFL1, CGGBP1, CGN, CGNL1, CHAF1A, CHAMP1, CHD1, CHD2, CHD4, CHD5, CHD7, CHD8, CHD9, CHERP, CHLSN, CHTOP, CIRBP, CIRSR, CIT, CIZ1, CKAP2, CKAP4, CKAP5, CKB, CLASP1, CLASRP, CLIC1, CLIC4, CLINT1, CLK1, CLK2, CLK3, CLK4, CLNS1A, CLPTM1, CLSPN, CLTC, CLU, CMAS, CMPK1, CNBP, CNDP2, CNN2, CNN3, CNOT1, CNOT12, CNOT3, COIL, COL18A1, COL26A1, COL4A1, COL4A2, COL6A1, COPS3, CORO1C, COTL1, CPD, CPNE1, CPNE3, CPSF2, CPSF3, CPSF4, CPSF6, CPSF7, CRABP1, CRABP2, CRIP2, CRK, CRKL, CRMP1, CRNKL1, CRYBG3, CSDE1, CSE1L, CSNK1A1, CSNK1E, CSNK2A1, CSNK2A2, CSNK2B, CSTB, CSTF1, CSTF2, CSTF2T, CSTF3, CTBP1, CTBP2, CTCF, CTDP1, CTNNA1, CTNNB1, CTNNBL1, CTPS1, CTR9, CTTN, CUL3, CUL4B, CWC15, CWC22, CWC25, CWC27, CWF19L2, CYB5R3, CYFIP1, CYP2S1, DACH1, DAG1, DAGLB, DAXX, DAZAP1, DBF4, DBN1, DCAF1, DCAF13, DCAF5, DCAF8, DCLK1, DCLK2, DCUN1D5, DCX, DDAH2, DDB1, DDX1, DDX10, DDX17, DDX18, DDX19B, DDX20, DDX21, DDX23, DDX24, DDX27, DDX31, DDX39A, DDX39B, DDX3X, DDX3Y, DDX41, DDX42, DDX46, DDX47, DDX5, DDX50, DDX52, DDX54, DDX56, DDX6, DEK, DHRS1, DHX15, DHX16, DHX30, DHX36, DHX37, DHX38, DHX40, DHX8, DHX9, DIDO1, DIMT1, DKC1, DNAH10, DNAJA1, DNAJA2, DNAJB6, DNAJC2, DNAJC21, DNAJC5, DNAJC8, DNAJC9, DNMT1, DNMT3A, DNMT3B, DNTTIP2, DPPA4, DPYSL2, DPYSL3, DPYSL4, DPYSL5, DRAP1, DRG1, DROSHA, DSG2, DSP, DSTN, DTD1, DUT, DVL2, DVL3, DYNC1H1, DYNC2I1, DYNLL1, DYNLL2, DYNLT1, EAF1, EAF2, EBF1, EBF3, EBNA1BP2, EBP, ECHS1, ECT2, EDC4, EDF1, EEA1, EEF1A1, EEF1D, EEF1G, EEF2, EFTUD2, EHMT1, EHMT2, EIF1AD, EIF1AX, EIF1B, EIF2AK2, EIF2AK4, EIF2B5, EIF2D, EIF2S1, EIF2S2, EIF2S3, EIF2S3B, EIF3A, EIF3B, EIF3C, EIF3D, EIF3E, EIF3F, EIF3G, EIF3I, EIF3J, EIF3L, EIF4A1, EIF4A2, EIF4A3, EIF4B, EIF4E, EIF4ENIF1, EIF4G1, EIF4G2, EIF4G3, EIF4H, EIF5, EIF5A, EIF5B, EIF6, ELAC2, ELAVL1, ELAVL2, ELAVL3, ELAVL4, ELOA, ELOVL5, EMD, EML4, ENAH, ENO1, ENO2, EPB41, EPB41L2, EPCAM, EPRS1, EPX, ERBB2, ERC2, ERCC5, ERCC6L, ERH, ERICH1, ESD, ESF1, ESRP1, ESRP2, ESS2, ETF1, EWSR1, EXOSC10, EZR, FABP5, FABP7, FADS2, FAM107B, FAM120A, FAM120B, FAM133A, FAM133B, FAM184B, FAM193A, FAM193B, FAM50A, FAM76A, FAM76B, FANCD2, FARSA, FASN, FASTKD2, FAU, FBL, FBLL1, FBLN1, FBXL19, FDFT1, FDPS, FEN1, FGFBP3, FGFR1, FHL1, FIP1L1, FKBP10, FKBP1A, FKBP3, FKBP4, FKBP8, FLNA, FLNB, FLVCR1, FMR1, FN1, FNBP4, FOXK2, FOXO3, FRAS1, FRG1, FSCN1, FSTL1, FTH1, FTL, FTSJ3, FUBP1, FUBP3, FUS, FXR1, FXR2, FYTTD1, G3BP1, G3BP2, GALNT2, GANAB, GAPDH, GART, GATAD2A, GATAD2B, GBP1, GCC2, GCFC2, GCN1, GDI1, GDI2, GEMIN4, GEMIN5, GIGYF2, GJA1, GLG1, GLOD4, GLRX3, GLYR1, GMFB, GMPS, GNAI2, GNAS, GNB1, GNL1, GNL2, GNL3, GNL3L, GOLGA2, GOLGA6L6, GOLGB1, GOLIM4, GOLM1, GON4L, GOT2, GPALPP1, GPATCH1, GPATCH2, GPATCH4, GPATCH8, GPBP1, GPC1, GPC2, GPC3, GPC4, GPC6, GPKOW, GPRC5B, GRAMD1A, GRB2, GRSF1, GRWD1, GSC, GSK3B, GSPT1, GSR, GSTP1, GTF2B, GTF2E1, GTF2F1, GTF2F2, GTF2I, GTF3C1, GTF3C3, GTF3C4, GTF3C5, GTPBP1, GTPBP4, GYG1, GYG2, GYS1, H1-1, H1-2, H1-3, H1-4, H1-5, H2AC14, H2AC20, H2AC21, H2AC6, H2AX, H2AZ2, H2BC14, H2BC18, H2BC21, H2BC26, H3C15, H4C1, HACD3, HADHA, HCFC1, HDAC1, HDAC2, HDGF, HDGFL2, HDGFL3, HDLBP, HEATR1, HEATR3, HELLS, HERC5, HEXIM1, HIRIP3, HMBS, HMGA1, HMGA2, HMGB1, HMGB2, HMGB3, HMGCS1, HMGN1, HMGN5, HMGXB4, HNRNPA0, HNRNPA1, HNRNPA2B1, HNRNPA3, HNRNPAB, HNRNPC, HNRNPD, HNRNPDL, HNRNPF, HNRNPH1, HNRNPH2, HNRNPH3, HNRNPK, HNRNPL, HNRNPLL, HNRNPM, HNRNPR, HNRNPU, HNRNPUL1, HNRNPUL2, HOXB3, HOXB6, HP1BP3, HSP90AA1, HSP90AB1, HSP90B1, HSPA1A, HSPA4, HSPA5, HSPA6, HSPA8, HSPA9, HSPB1, HSPD1, HSPE1, HSPG2, HSPH1, HTATSF1, HUWE1, HYOU1, IDH1, IDH2, IDI1, IFT46, IGF2BP1, IGF2BP2, IGF2BP3, IGF2R, IK, IKBKG, ILF2, ILF3, IMP3, INA, INCENP, ING1, INS, INTS3, IPO5, IPO7, IPO9, IQCE, IQGAP1, IRF3, ISG20L2, ITGB1, ITIH5, IWS1, JADE1, JARID2, JMJD1C, JMJD6, JPT1, KANK1, KARS1, KAT6A, KAT7, KDM2B, KDM3B, KHDRBS1, KHDRBS2, KHDRBS3, KHSRP, KIDINS220, KIF11, KIF1B, KIF20B, KIF21A, KIF21B, KIF22, KIF23, KIF2A, KIF2C, KIF4A, KIF5A, KIF5C, KIFC1, KIN, KLC1, KLF12, KLHDC4, KMT2A, KNOP1, KPNA2, KPNA3, KPNB1, KRI1, KRT18, KTN1, L1TD1, LAMA1, LAMA5, LAMB1, LAMB2, LAMC1, LAMP1, LAMP2, LANCL1, LANCL2, LARP1, LARP4, LARP4B, LARP7, LARS1, LASP1, LBR, LDHA, LDHB, LEMD3, LENG8, LEO1, LIG1, LIG3, LIN28A, LIN28B, LMAN1, LMBRD1, LMNA, LMNB1, LMNB2, LPCAT1, LRP1, LRPPRC, LRRC40, LRRC47, LRRC59, LRRFIP1, LSG1, LSM14B, LSM2, LSM3, LSM4, LSM5, LSM8, LSR, LTA4H, LTV1, LUC7L, LUC7L2, LUC7L3, LYAR, M6PR, MAB21L2, MACF1, MACO1, MACROH2A2, MAGED2, MAGI1, MAGOH, MAK16, MAP1B, MAP1S, MAP2, MAP4, MAP4K4, MAP7, MAP7D1, MAPK1IP1L, MAPK8IP3, MAPRE1, MAPT, MARCKS, MARCKSL1, MATR3, MBD1, MCM2, MCM3, MCM4, MCM5, MCM6, MCM7, MCMBP, MDC1, MDH1, MDK, MDN1, MEAF6, MECP2, MED1, MED19, MED4, MEPCE, METAP2, METTL14, METTL16, METTL3, MEX3A, MEX3C, MFAP1, MFGE8, MIA3, MIER1, MKI67, MLLT1, MLLT10, MORC2, MORF4L2, MOV10, MPG, MPHOSPH10, MPHOSPH8, MRM3, MRPL1, MRPL13, MRPL2, MRPL23, MRPL27, MRPL28, MRPL37, MRPL4, MRPL41, MRPL42, MRPL57, MRPS5, MRTO4, MSH2, MSH6, MSI1, MSI2, MSN, MT-CO2, MT1X, MTA1, MTA2, MTA3, MTDH, MTHFD1, MTPN, MTREX, MYADM, MYBBP1A, MYEF2, MYH10, MYH9, MYL12A, MYL6, MYO18A, MYO5A, MYO9A, MYRIP, NAA15, NACA, NAF1, NAGK, NAP1L1, NAP1L3, NAP1L4, NAPB, NARS1, NASP, NAT10, NBEA, NCBP1, NCBP2, NCBP3, NCOA5, NCOR1, NCOR2, NCSTN, NDNF, NEB, NEDD8, NEFL, NEFM, NELFA, NELFCD, NELFE, NEMF, NEO1, NES, NFATC2IP, NFKBIL1, NFXL1, NGDN, NHERF1, NHP2, NID1, NIFK, NIPBL, NKAP, NKAPD1, NKRF, NKTR, NLGN4X, NMD3, NME1, NME2, NMT1, NOB1, NOC2L, NOC3L, NOC4L, NOL10, NOL11, NOL6, NOL8, NOLC1, NOM1, NONO, NOP14, NOP16, NOP2, NOP53, NOP56, NOP58, NOP9, NOPCHAP1, NOSIP, NOVA1, NOVA2, NPC1, NPLOC4, NPM1, NPM3, NR2F2, NRDC, NRDE2, NSA2, NSD1, NSD2, NSD3, NSRP1, NSUN2, NSUN5, NTN1, NUCKS1, NUCLEOLIN, NUDC, NUDT16L1, NUDT21, NUFIP2, NUMA1, NUP188, NUP62, NUSAP1, NVL, NXF1, OARD1, OCLN, OFD1, OGFR, OIT3, OLA1, ONECUT1, ORC2, OSBPL8, OTUD4, P4HB, PA2G4, PABPC1, PABPC4, PABPN1, PACSIN2, PADI6, PAF1, PAFAH1B1, PAFAH1B2, PAFAH1B3, PAICS, PARD3, PARK7, PARN, PARP1, PATL1, PAWR, PAXBP1, PAXIP1, PBDC1, PBRM1, PBX1, PBX3, PCBP1, PCBP2, PCF11, PCIF1, PCM1, PCMT1, PCNA, PCNP, PCYT1B, PDAP1, PDCD11, PDIA3, PDIA4, PDIA5, PDIA6, PDLIM1, PDS5A, PDS5B, PEA15, PEBP1, PEG10, PEG3, PELP1, PER1, PES1, PFAS, PFDN2, PFDN5, PFN1, PFN2, PGAM1, PGD, PGK1, PGRMC1, PHAX, PHC1, PHC2, PHF10, PHF14, PHF2, PHF20, PHF3, PHF5A, PHF6, PHGDH, PHIP, PHPT1, PHRF1, PIAS2, PIN1, PIN4, PINX1, PIP4P2, PJA2, PKD2, PKM, PKP2, PLCB3, PLEKHA5, PLIN3, PLK1, PLRG1, PLS3, PNISR, PNN, PODXL, POGZ, POLB, POLD3, POLDIP3, POLE3, POLR1A, POLR1C, POLR1E, POLR1F, POLR1G, POLR2A, POLR2B, POLR2C, POLR2E, POLR2G, POLR2H, POLR2I, POLR2J, POP1, POR, POU3F2, POU3F3, POU4F2, POU5F1, PPA1, PPAN, PPHLN1, PPIA, PPIB, PPIG, PPIH, PPIL1, PPIL2, PPIL3, PPIL4, PPM1G, PPME1, PPP1CA, PPP1CB, PPP1CC, PPP1R10, PPP1R11, PPP1R12A, PPP1R26, PPP1R8, PPP2CA, PPP2R1A, PPP4R2, PPP6R3, PPRC1, PQBP1, PRCC, PRDX1, PRDX5, PRDX6, PRKCSH, PRKDC, PRKRA, PRMT1, PROM1, PRP4K, PRPF18, PRPF19, PRPF3, PRPF31, PRPF38A, PRPF38B, PRPF40A, PRPF40B, PRPF6, PRPF8, PRR12, PRRC2A, PRRC2B, PRRC2C, PRSS23, PRSS3, PRXL2A, PSAP, PSAT1, PSIP1, PSMA7, PSMB4, PSMC1, PSMC2, PSMC3, PSMC5, PSMD11, PSMD12, PSMD4, PSMD7, PSME3, PSME3IP1, PSPC1, PTBP1, PTBP2, PTBP3, PTCD3, PTGES3, PTK7, PTMA, PTMS, PTPN13, PTPRS, PTPRZ1, PUF60, PUM1, PUM2, PUM3, PURA, PURB, PUS7, PWP2, PXDN, PYGB, QKI, QRICH1, QSER1, QTRT1, R3HDM2, RAB1B, RAB2A, RAB6A, RAB7A, RABAC1, RABL6, RACGAP1, RACK1, RAD21, RAD50, RAD54L2, RAE1, RAI1, RALBP1, RALY, RAMAC, RAN, RANBP1, RANBP10, RANBP2, RANBP3, RANGAP1, RAP1GAP2, RAVER1, RBBP4, RBBP5, RBBP6, RBBP7, RBFOX2, RBM10, RBM12, RBM12B, RBM14, RBM15, RBM15B, RBM17, RBM19, RBM22, RBM23, RBM25, RBM26, RBM27, RBM28, RBM3, RBM33, RBM38, RBM39, RBM4, RBM41, RBM42, RBM45, RBM47, RBM4B, RBM5, RBM6, RBM7, RBM8A, RBMS1, RBMS2, RBMX, RBMX2, RBMXL1, RBP1, RBPJ, RBPMS, RBPMS2, RCC1, RCC2, RCOR3, RECQL, RERE, RETREG3, REXO1, RFC1, RIF1, RIOK1, RIOK2, RNASET2, RNF111, RNF2, RNF20, RNF214, RNF220, RNF40, RNH1, RNMT, RNPC3, RNPS1, RO60, ROBO1, RP9, RPA1, RPAP3, RPF2, RPL10, RPL10A, RPL11, RPL12, RPL13, RPL13A, RPL14, RPL15, RPL17, RPL18, RPL18A, RPL19, RPL21, RPL22, RPL22L1, RPL23, RPL23A, RPL24, RPL26L1, RPL27, RPL27A, RPL28, RPL29, RPL3, RPL30, RPL31, RPL32, RPL34, RPL35, RPL36, RPL37A, RPL38, RPL4, RPL5, RPL6, RPL7, RPL7A, RPL7L1, RPL8, RPL9, RPLP0, RPLP1, RPLP2, RPN1, RPN2, RPRD1A, RPRD1B, RPRD2, RPS10, RPS11, RPS12, RPS13, RPS14, RPS15, RPS15A, RPS16, RPS17, RPS18, RPS19, RPS2, RPS20, RPS21, RPS23, RPS24, RPS25, RPS26, RPS27, RPS27A, RPS27L, RPS28, RPS3, RPS3A, RPS4X, RPS4Y2, RPS5, RPS6, RPS7, RPS8, RPS9, RPSA, RRBP1, RREB1, RRP1, RRP12, RRP15, RRP1B, RRP36, RRP8, RRS1, RSBN1, RSBN1L, RSF1, RSL1D1, RSL24D1, RSRC1, RSRC2, RTCA, RTCB, RTF1, RTF2, RTN4, RTRAF, RUFY3, RUVBL1, RYBP, S100A9, SAE1, SAFB, SAFB2, SALL1, SALL2, SALL4, SAP18, SAP30BP, SARNP, SART1, SART3, SASH1, SBNO1, SCAF1, SCAF11, SCAF4, SCAF8, SCAMP1, SCAMP2, SCAMP3, SCRIB, SDAD1, SDC1, SDC2, SDC3, SDC4, SDCBP, SEC13, SEC22B, SEC61A1, SEC61G, SEC62, SEC63, SELENOH, SELENOI, SEMA6A, SEPHS1, SERBP1, SERPINB9, SERPINH1, SET, SETD1A, SETD1B, SETD2, SETDB1, SF1, SF3A1, SF3A2, SF3A3, SF3B1, SF3B2, SF3B3, SF3B4, SF3B6, SFN, SFPQ, SFRP1, SFRP2, SFSWAP, SGPL1, SH3PXD2B, SHQ1, SIN3A, SIRAL1, SIRT1, SKIC8, SKP1, SLC12A2, SLC12A7, SLC16A1, SLC1A3, SLC1A5, SLC25A3, SLC25A6, SLC2A1, SLC2A3, SLC38A2, SLC39A14, SLC3A2, SLC4A1AP, SLC4A7, SLC7A1, SLC7A3, SLC7A5, SLIRP, SLIT1, SLK, SLTM, SLU7, SMARCA1, SMARCA2, SMARCA4, SMARCA5, SMARCAD1, SMARCB1, SMARCC1, SMARCC2, SMARCE1, SMC1A, SMC1B, SMC2, SMC3, SMC4, SMCHD1, SMG5, SMN1, SMNDC1, SMS, SMU1, SNAP23, SNAPC4, SNCG, SND1, SNIP1, SNRNP200, SNRNP27, SNRNP35, SNRNP40, SNRNP70, SNRPA, SNRPA1, SNRPB, SNRPC, SNRPD1, SNRPD2, SNRPD3, SNRPE, SNRPF, SNRPG, SNU13, SNW1, SOD1, SON, SORL1, SOX11, SOX4, SOX5, SPAG7, SPAG9, SPATS2L, SPCS2, SPECC1, SPECC1L, SPEN, SPIN1, SPOUT1, SPRY4, SPTAN1, SPTBN1, SPTBN5, SPTY2D1, SQSTM1, SRCAP, SREK1, SRFBP1, SRP14, SRP54, SRP72, SRP9, SRPK1, SRPK2, SRRM1, SRRM2, SRRM4, SRRT, SRSF1, SRSF10, SRSF11, SRSF12, SRSF2, SRSF3, SRSF4, SRSF5, SRSF6, SRSF7, SRSF8, SRSF9, SSB, SSBP1, SSR3, SSRP1, SSU72, ST13, STAG2, STAU1, STAU2, STEEP1, STIMATE, STIP1, STK26, STMN1, STMN2, STRAP, STRBP, STT3B, SUB1, SUGP1, SUGP2, SUGT1, SUMO1, SUMO2, SUMO3, SUN2, SUPT16H, SUPT5H, SUPT6H, SURF4, SYF2, SYMPK, SYNCRIP, SYTL2, TAF1, TAF15, TAF2, TAF3, TAF6, TAF7, TAGLN, TAGLN3, TALDO1, TARDBP, TASOR, TASOR2, TBCB, TBL3, TBPL1, TCEA1, TCEA2, TCERG1, TCF20, TCOF1, TCP1, TDP1, TECR, TERF2, TERF2IP, TEX10, TFB1M, TFCP2, TFIP11, TGM3, TGS1, THOC1, THOC2, THOC6, THRAP3, THUMPD1, THYN1, TIA1, TIAL1, TIGAR, TIMELESS, TJP1, TJP2, TKT, TLN1, TM9SF2, TM9SF4, TMA16, TMEFF1, TMEM87A, TMPO, TMSB10, TMSB4X, TMTC3, TNIK, TNPO1, TNPO3, TNRC6B, TOE1, TOP1, TOP2A, TOP2B, TOP3B, TOPBP1, TOPORS, TOX4, TP53BP1, TP53RK, TPI1, TPM3, TPPP3, TPR, TPX2, TRA2A, TRA2B, TRAP1, TRIM2, TRIM24, TRIM28, TRIM44, TRIM71, TRIP12, TRIR, TRMT10C, TRMT1L, TRMT6, TSGA13, TSLIG3A, TSLIG3B, TSPAN14, TSPYL2, TSPYL5, TSR1, TTC1, TTC14, TTF1, TTI1, TTK, TTLL12, TTN, TTYH3, TUBA1A, TUBA1B, TUBA1C, TUBB, TUBB2A, TUBB2B, TUBB3, TUBB4A, TUBB4B, TUFM, TUT1, TUT4, TUT7, TXLNA, TXN, TXNDC17, TXNDC5, TXNL1, U2AF1, U2AF2, U2SURP, UBA1, UBA2, UBA52, UBAP2, UBAP2L, UBE2D2, UBE2H, UBE2I, UBE2L3, UBE2M, UBE2O, UBE2V1, UBLCP1, UBQLN1, UBR4, UBR5, UBTF, UBXN1, UBXN7, UCHL1, UGP2, UPF1, UPF2, UPF3B, UQCRC1, USF3, USP10, USP11, USP14, USP15, USP3, USP34, USP39, USP42, USP48, USP5, USP7, USP8, USP9X, UTP11, UTP14A, UTP15, UTP18, UTP20, UTP25, UTP3, VARS1, VBP1, VCAN, VCL, VCP, VDAC1, VDAC2, VEZF1, VIM, VIRMA, VPS4A, VRK1, WAC, WAPL, WASHC2C, WBP11, WBP4, WDHD1, WDR1, WDR12, WDR25, WDR3, WDR33, WDR43, WDR44, WDR46, WDR5, WDR70, WDR75, WDR82, WIZ, WTAP, XAB2, XIRP2, XPA, XPC, XPO1, XPO5, XPOT, XRCC1, XRCC5, XRCC6, XRN2, YBX1, YBX2, YBX3, YLPM1, YTHDC1, YTHDC2, YTHDF1, YTHDF2, YTHDF3, YWHAB, YWHAE, YWHAG, YWHAH, YWHAQ, YWHAZ, YY1, ZBTB14, ZC3H11A, ZC3H13, ZC3H14, ZC3H18, ZC3H4, ZC3H6, ZC3H7A, ZC3H7B, ZC3H8, ZC3HAV1, ZCCHC10, ZCCHC17, ZCCHC3, ZCCHC8, ZFC3H1, ZFHX4, ZFP36L2, ZFR, ZIC2, ZMAT2, ZMIZ1, ZMYM4, ZMYND8, ZNF106, ZNF207, ZNF22, ZNF281, ZNF318, ZNF326, ZNF346, ZNF423, ZNF442, ZNF462, ZNF483, ZNF512, ZNF521, ZNF532, ZNF589, ZNF608, ZNF609, ZNF622, ZNF629, ZNF638, ZNF687, ZNF689, ZNF740, ZNF768, ZRANB2, ZRSR2, ZSCAN10, ZYX, ZZEF1

Column: EMS177491-supplement-Supplementary_Table_1.xlsx-Pol2_SPACE_raw_values-Gene_names
Genes (1094): ABCF1, ABRACL, ACAT2, ACIN1, ACLY, ACO2, ACOT7, ACP1, ACTB, ACTBL2, ACTG1, ACTL6A, ACTL6B, ACTR1A, ACTR1B, ACYP1, ACYP2, ADAR, ADNP, ADRM1, AFF4, AGO1, AGRN, AHCY, AHDC1, AHNAK, AKAP17A, AKAP8, AKAP8L, AKR1A1, AKR7A2, ALDOA, ALKBH5, ALYREF, AMOT, ANK2, ANP32B, ANP32E, ANXA1, AP3D1, APEX1, API5, ARF4, ARGLU1, ARL14EP, ARL3, ARL6IP4, ARPC2, ARPC3, ATAD2B, ATE1, ATF7IP, ATIC, ATP5F1A, ATP5F1B, ATRX, ATXN10, BANF1, BAZ1B, BCAS2, BCLAF1, BCLAF3, BIN1, BOLA2, BRD3, BRD9, BRIX1, BTBD9, BTF3, BUB3, BUD13, BUD23, BUD31, BZW1, C1orf35, CAAP1, CACTIN, CAND1, CAP1, CAPRIN1, CAPZB, CARD10, CARHSP1, CBLL1, CBX1, CBX2, CBX3, CBX4, CBX5, CBX8, CCAR1, CCAR2, CCDC12, CCDC47, CCNL1, CCNT2, CCT2, CCT3, CCT4, CCT5, CCT6A, CCT7, CCT8, CDC40, CDC5L, CDC73, CDK12, CDK5, CDK9, CDKN1B, CDKN2AIP, CDO1, CELF1, CELF2, CENPB, CENPV, CFAP20, CFL1, CGGBP1, CHD1, CHD2, CHERP, CHLSN, CHTOP, CIRBP, CIRSR, CKAP4, CKB, CLASRP, CLIC1, CLIC4, CLINT1, CLK1, CLK2, CLK3, CLK4, CLNS1A, CLTC, CMAS, CMPK1, CNBP, CNN3, COIL, CORO1C, COTL1, CPNE1, CPSF2, CPSF4, CPSF6, CPSF7, CRABP1, CRABP2, CRIP2, CRK, CRKL, CRMP1, CRNKL1, CRYBG3, CSDE1, CSE1L, CSNK1A1, CSNK1E, CSNK2A2, CSNK2B, CSTF2, CSTF2T, CSTF3, CTBP1, CTCF, CTNNBL1, CTR9, CWC15, CWC22, CWC25, CWC27, CYB5R3, CYFIP1, DACH1, DAZAP1, DBN1, DCAF5, DCLK1, DCLK2, DCX, DDAH2, DDB1, DDX1, DDX17, DDX18, DDX21, DDX23, DDX24, DDX39A, DDX39B, DDX3X, DDX3Y, DDX41, DDX42, DDX46, DDX47, DDX5, DDX50, DDX6, DEK, DHX15, DHX16, DHX30, DHX36, DHX38, DHX40, DHX8, DHX9, DIDO1, DKC1, DNAH10, DNAJA1, DNAJA2, DNAJC8, DNAJC9, DPYSL2, DPYSL3, DPYSL4, DPYSL5, DRAP1, DROSHA, DSC1, DSG1, DSP, DSTN, DTD1, DYNC1H1, DYNLL1, DYNLL2, DYNLT1, EBF3, EBNA1BP2, ECHS1, EDF1, EEF1D, EEF1G, EEF2, EFTUD2, EHMT2, EIF2S1, EIF2S2, EIF3A, EIF3B, EIF3D, EIF3E, EIF3F, EIF3G, EIF3I, EIF3L, EIF4A1, EIF4A2, EIF4A3, EIF4B, EIF4E, EIF4G1, EIF4G2, EIF4H, EIF5B, EIF6, ELAVL1, ELAVL2, ELAVL3, ELAVL4, ELOA, ENO1, ENO2, EPRS1, ERC2, ERH, ESD, ESS2, EWSR1, FABP5, FABP7, FAM107B, FAM120B, FAM184B, FAM76A, FAM76B, FASN, FBL, FBLL1, FDPS, FEN1, FGFBP3, FHL1, FIP1L1, FKBP1A, FKBP3, FKBP4, FLNA, FMR1, FOXO3, FRG1, FSCN1, FTSJ3, FUBP1, FUBP3, FUS, FXR1, FYTTD1, G3BP1, G3BP2, GAPDH, GBP1, GDI1, GDI2, GIGYF2, GLOD4, GLRX, GLRX3, GLYR1, GMFB, GMPS, GNAS, GNB1, GNL3, GPALPP1, GPATCH1, GPATCH8, GPC2, GPC4, GPKOW, GRB2, GSDMA, GSK3B, GSTP1, GTF2B, GTF2F1, GTF2F2, GTF2I, GTF3C4, GTPBP4, H1-0, H1-1, H1-10, H1-2, H1-3, H1-4, H1-5, H2AC21, H2BC26, H3-7, H4C1, HACD3, HCFC1, HDGF, HDGFL2, HDGFL3, HDLBP, HEXIM1, HMGA1, HMGA2, HMGB2, HMGB3, HMGCS1, HMGN1, HNRNPA0, HNRNPA1, HNRNPA2B1, HNRNPA3, HNRNPAB, HNRNPC, HNRNPD, HNRNPDL, HNRNPF, HNRNPH1, HNRNPH2, HNRNPH3, HNRNPK, HNRNPL, HNRNPLL, HNRNPM, HNRNPR, HNRNPU, HNRNPUL1, HNRNPUL2, HP1BP3, HSP90AA1, HSP90AB1, HSPA4, HSPA5, HSPA8, HSPA9, HSPB1, HSPD1, HTATSF1, IDH1, IDH2, IDI1, IGF2BP1, IGF2BP2, IGF2BP3, IK, ILF2, ILF3, INA, IQCE, IWS1, JMJD6, JUP, KAT7, KHDRBS1, KHDRBS2, KHDRBS3, KHSRP, KIF2A, KIF5C, KIN, KLC1, KLF12, KMT2A, KPNA2, KPNA3, KPNB1, LAMB1, LAMC1, LANCL1, LANCL2, LARP1, LARP7, LARS1, LASP1, LBR, LDHA, LDHB, LENG8, LEO1, LIG3, LIN28A, LIN28B, LMNA, LMNB1, LMNB2, LRPPRC, LRRC47, LRRC59, LSM14B, LSM2, LSM3, LSM4, LSM5, LUC7L, LUC7L2, LUC7L3, LYAR, MACF1, MACROH2A1, MACROH2A2, MAK16, MAP1B, MAP2, MAPK8IP3, MAPRE1, MAPT, MATR3, MBD1, MCM3, MCM4, MCM6, MCM7, MDC1, MDH1, MDK, MEAF6, MECP2, MEPCE, METTL14, METTL16, METTL3, MEX3A, MEX3C, MFAP1, MORC2, MORF4L2, MPG, MRPL4, MSH2, MSH6, MSI1, MSI2, MT1X, MTA1, MTA2, MTDH, MTPN, MTREX, MYEF2, MYH10, MYH9, MYL6, MYO18A, MYO5A, MYRIP, NACA, NAGK, NAP1L1, NAP1L4, NAPB, NARS1, NASP, NCBP1, NCBP2, NCBP3, NCOA5, NDNF, NEDD8, NEFL, NEFM, NELFA, NELFE, NES, NFKBIL1, NHP2, NIFK, NIPBL, NKAP, NKAPD1, NKRF, NKTR, NOLC1, NONO, NOP2, NOP56, NOP58, NOSIP, NOVA1, NOVA2, NPLOC4, NPM1, NPM3, NRDE2, NSA2, NSD2, NSD3, NSRP1, NSUN2, NTN1, NUCKS1, NUCLEOLIN, NUDT16L1, NUDT21, NUMA1, NXF1, OARD1, OLA1, PA2G4, PABPC4, PABPN1, PAF1, PAFAH1B1, PAFAH1B2, PAFAH1B3, PARK7, PARP1, PAXBP1, PBRM1, PBX3, PCBP1, PCBP2, PCF11, PCIF1, PCMT1, PCNA, PCNP, PDAP1, PDCD11, PDIA3, PDS5A, PDS5B, PEA15, PEBP1, PEG10, PEG3, PFDN2, PFDN5, PFN1, PFN2, PGD, PGK1, PHC1, PHC2, PHF14, PHF2, PHF3, PHF5A, PHF6, PHGDH, PHIP, PHPT1, PHRF1, PIN1, PIN4, PKM, PKP1, PLRG1, PNISR, PNN, POGZ, POLB, POLDIP3, POLR2A, POLR2B, POLR2C, POLR2E, POLR2G, POLR2H, POLR2I, POP1, POU3F2, PPA1, PPHLN1, PPIA, PPIB, PPIG, PPIH, PPIL1, PPIL2, PPIL3, PPIL4, PPME1, PPP1CA, PPP1CB, PPP1CC, PPP1R10, PPP1R11, PPP1R8, PPP2R1A, PQBP1, PRCC, PRDX1, PRDX2, PRDX5, PRDX6, PRKDC, PRKRA, PRMT1, PRP4K, PRPF18, PRPF19, PRPF3, PRPF31, PRPF38A, PRPF38B, PRPF40A, PRPF40B, PRPF6, PRPF8, PRRC2A, PRRC2B, PRRC2C, PRSS23, PRSS3, PRXL2A, PSIP1, PSMA7, PSMC1, PSMC2, PSMC3, PSMC5, PSMD11, PSMD12, PSME3IP1, PSPC1, PTBP1, PTBP2, PTGES3, PTMS, PTPRS, PUF60, PURA, PYGB, RAB1B, RAB2A, RAB7A, RACK1, RAE1, RAI1, RALY, RAMAC, RAN, RANBP1, RBBP6, RBM10, RBM12, RBM12B, RBM14, RBM15, RBM15B, RBM17, RBM22, RBM23, RBM25, RBM26, RBM27, RBM28, RBM3, RBM33, RBM39, RBM4, RBM45, RBM4B, RBM5, RBM6, RBM7, RBM8A, RBMX, RBMX2, RBMXL1, RBP1, RBPJ, RCC1, RCC2, RECQL, RNF2, RNF20, RNF220, RNF40, RNH1, RNMT, RNPS1, RP9, RPA1, RPL10A, RPL11, RPL12, RPL13, RPL13A, RPL14, RPL15, RPL17, RPL18, RPL18A, RPL19, RPL21, RPL22, RPL23, RPL23A, RPL24, RPL27, RPL27A, RPL28, RPL29, RPL3, RPL30, RPL31, RPL32, RPL34, RPL35, RPL36, RPL38, RPL4, RPL5, RPL6, RPL7, RPL7A, RPL7L1, RPL8, RPL9, RPLP2, RPN1, RPRD1A, RPRD1B, RPRD2, RPS11, RPS12, RPS13, RPS14, RPS15, RPS15A, RPS16, RPS17, RPS18, RPS19, RPS2, RPS20, RPS21, RPS23, RPS24, RPS25, RPS26, RPS27, RPS27L, RPS28, RPS3, RPS3A, RPS4X, RPS4Y2, RPS5, RPS6, RPS7, RPS8, RPS9, RPSA, RRP1, RRP1B, RRS1, RSBN1, RSBN1L, RSF1, RSL1D1, RSL24D1, RSRC1, RSRC2, RTCA, RTCB, RTF1, RTF2, RTRAF, RUFY3, RUVBL1, S100A9, SAE1, SAFB, SAFB2, SAP18, SAP30BP, SARNP, SART1, SART3, SCAF1, SCAF11, SCAF4, SCAF8, SDCBP, SEC22B, SEC61G, SEC63, SELENOH, SEPHS1, SERBP1, SERPINH1, SETD2, SETDB1, SF1, SF3A1, SF3A3, SF3B1, SF3B2, SF3B3, SF3B4, SF3B6, SFN, SFPQ, SFRP2, SFSWAP, SGPL1, SIN3A, SIRAL1, SKIC8, SKP1, SLIT1, SLTM, SLU7, SMARCA1, SMARCA5, SMARCB1, SMARCC1, SMARCC2, SMC1A, SMC1B, SMC3, SMCHD1, SMNDC1, SMS, SMU1, SNCG, SND1, SNIP1, SNRNP200, SNRNP27, SNRNP35, SNRNP40, SNRNP70, SNRPA, SNRPA1, SNRPC, SNRPD1, SNRPD2, SNRPD3, SNRPE, SNRPF, SNU13, SNW1, SON, SOX11, SOX5, SPAG7, SPEN, SPIN1, SPTAN1, SPTBN1, SPTBN5, SREK1, SRP14, SRP9, SRPK1, SRPK2, SRRM1, SRRM2, SRRM4, SRRT, SRSF1, SRSF10, SRSF11, SRSF12, SRSF2, SRSF3, SRSF4, SRSF5, SRSF6, SRSF7, SRSF8, SRSF9, SSB, SSBP1, SSR3, SSRP1, SSU72, STAU1, STAU2, STEEP1, STIMATE, STIP1, STMN1, STMN2, STRAP, STRBP, SUB1, SUGP1, SUGP2, SUGT1, SUMO1, SUMO2, SUMO3, SUN2, SUPT16H, SUPT5H, SUPT6H, SYF2, SYMPK, SYNCRIP, TAF15, TAGLN3, TALDO1, TARDBP, TASOR, TASOR2, TBCB, TBPL1, TCEA1, TCEA2, TCERG1, TCOF1, TCP1, TERF2, TERF2IP, TFIP11, TGM3, THOC2, THOC6, THRAP3, THUMPD1, THYN1, TIA1, TIAL1, TIGAR, TKT, TMEFF1, TMPO, TMSB10, TMSB4X, TNPO1, TOP1, TOP2B, TP53BP1, TP53RK, TPI1, TPPP3, TPR, TRA2A, TRA2B, TRIM2, TRIM28, TRIP12, TRIR, TSGA13, TSLIG3B, TTC14, TTI1, TTN, TUBB, TUBB2A, TUBB2B, TUBB3, TUBB4A, TUBB4B, TUFM, TXN, TXNDC17, TXNL1, U2AF2, U2SURP, UBA1, UBA2, UBAP2L, UBE2I, UBE2L3, UBE2M, UBLCP1, UBTF, UBXN1, UCHL1, UPF1, UPF3B, USP10, USP11, USP14, USP3, USP39, USP42, USP48, USP5, USP7, VARS1, VCP, VDAC2, VEZF1, VIM, VIRMA, VPS4A, VRK1, WAC, WBP11, WDR12, WDR25, WDR33, WDR46, WDR5, WDR70, WDR82, WTAP, XAB2, XPA, XPO1, XRCC5, XRCC6, XRN2, YLPM1, YTHDC1, YTHDF1, YTHDF2, YTHDF3, YWHAB, YWHAE, YWHAG, YWHAH, YWHAQ, YWHAZ, YY1, ZC3H11A, ZC3H13, ZC3H14, ZC3H18, ZC3H4, ZCCHC10, ZCCHC17, ZCCHC3, ZFHX4, ZFR, ZMAT2, ZMYM4, ZMYND8, ZNF207, ZNF22, ZNF318, ZNF326, ZNF346, ZNF442, ZNF462, ZNF512, ZNF521, ZNF608, ZNF609, ZNF629, ZNF638, ZNF689, ZNF740, ZNF768, ZRANB2
